Paper: PMC13781634
Gene lists read by software from the paper's tables and supplementary files (Rummagene). Names were converted to human gene symbols, whatever the organism studied; row order is not kept.

Column: ADVS-9999-e78665-s001.docx-0-Gene_name
Genes (9): BST2, BTN3A2, GAPDH, GATA6, LIPH, NAPA, PTCH2, SP100, VEGFA

Column: ADVS-9999-e78665-s001.docx-2-Gene
Genes (8): BST2, BTN3A2, GATA6, LIPH, NAPA, PTCH2, SP100, VEGFA
